Source: Rummagene, which extracts columns of genes from supplementary tables. Genes are given as human symbols even where the study used another organism, and not in the table's order.

Genes (6): C4A C5 C2 C3 C6 C7
Column: ECE3-12-e8521-s001.docx-0-Test_cohort
Caption: captured, tested, and monitored space use of animals of different runs in parallel (Table **S1**)  Supplementary Material  Click here for additional data file

Paper: PMC8829380
